Paper: PMC5605235
Source: Rummagene, which extracts columns of genes from supplementary tables. Genes are given as human symbols even where the study used another organism, and not in the table's order.

Column: gkx090.nxml--Unnamed_0
Caption: ODNs were supplied by Eurogentec (Belgium), synthesized on a 40, **2**  Thermal and pH stability of the genomic i-motif candidate oligonucleotides used in this studyNotationAC017019.1AC018878.3ATXN2LCAMK2GDAPDRP2DUX4L22GH2HIC2HOXC10HOXD10JAZF1MSMO1NFATC1PIM1PLCB2QSOX1RAE1RUNX1–1RUNX1–2RUNX1–3SHANK1bSHANK3SHANK3bSNORD112SOX1STX17Tandem Repeat (LA16c-OS12.2)TRABDWNT7AZBTB7BZFP41ZNF480
Genes (23): ATXN2L, CAMK2G, DAP, DRP2, GH2, HIC2, HOXC10, HOXD10, JAZF1, MSMO1, NFATC1, PIM1, PLCB2, QSOX1, RAE1, SHANK3, SOX1, STX17, TRABD, WNT7A, ZBTB7B, ZFP41, ZNF480
